Paper: PMC6746766
Source: Rummagene, which extracts columns of genes from supplementary tables. Genes are given as human symbols even where the study used another organism, and not in the table's order.

Column: 41598_2019_Article_49668.nxml--Gene_symbol
Caption: cohorts, including actin, CD5 antigen-like protein, glyceraldehyde-3-phosphate dehydrogenase, galectin-3-binding protein, moesin and fibronectin (Table **1**)  Several EV-markers found in our two analysesYWHAZACTBCD5LGAPDHCD81LGALS3BPCD9FN1FLNAAPOEC3CLUAPODDCDANXA2FCN3MSN
Genes (17): ACTB, ANXA2, APOD, APOE, C3, CD5L, CD81, CD9, CLU, DCD, FCN3, FLNA, FN1, GAPDH, LGALS3BP, MSN, YWHAZ
